Paper: PMC11895634
Source: Rummagene, which extracts columns of genes from supplementary tables. Genes are given as human symbols even where the study used another organism, and not in the table's order.

Column: KJM2-40-819.nxml-TABLE_1-Gene
Genes (6): BDNF, GAPDH, GDNF, GFAP, NGFR, S100B
